Source: Rummagene, which extracts columns of genes from supplementary tables. Genes are given as human symbols even where the study used another organism, and not in the table's order.

Genes (85): CALU LAMA4 COL1A1 COL3A1 PPEF1 MMP11 DLL4 ADAM12 FKBP10 COL11A1 LOXL2 ITGA5 HEYL COL4A2 PLOD1 ZNF697 ANGPT2 TNFAIP6 CCDC102B COL10A1 POSTN P3H4 HAPLN1 COL6A1 TMEFF1 PXDN CERCAM FN1 IBSP ADAMTSL2 FOXS1 SPARC ENO2 RCN3 MFAP2 BMP8A STC2 PLPP4 P3H1 IGFBP7 COL4A1 NID2 COL5A2 P4HA1 SPRY4 EXTL2 APLN MMD KDELR3 FNDC3B SERPINH1 ACAN ADAMTS12 COL13A1 COL5A1 TTYH3 GUCY1A2 ESM1 CHN1 IKBIP ITGA1 COLGALT1 PDIA5 CD276 P4HA3 THY1 PDGFB COL6A3 TBXA2R GPR4 GJC1 PCDH12 FLT1 NREP TMEM263 CDR2 IL11 LAMB1 CLIC4 ADAMTS7 CTHRC1 SOX11 NOX4 EPOR VEGFA
Column: 12935_2019_Article_833.nxml--Gene_symbol
Caption: all of these genes were significantly overexpressed in HNSCC based on our analysis (Table **2**)  List of 85 genes co-expressed with ESM1 and with r ≥ 0.45ESM1ANGPT2COL4A1COL4A2SPRY4LOXL2APLNCOL10A1ITGA1ADAM12NID2FLT1MMP11BMP8ADLL4CTHRC1STC2HAPLN1COL13A1SOX11MMDLEPRE1COL5A2ADAMTSL2LAMA4CLIC4P4HA1EXTL2GPR4GJC1CCDC102BPLOD1P4HA3TMEFF1C12orf23SC65IKBIPZNF697CERCAMSPARCPXDNACANCHN1IBSPFNDC3BTHY1FKBP10COL1A1CD276HEYLIL11SERPINH1GUCY1A2LAMB1PDIA5TTYH3COL6A1COL5A1CALUKDELR3COL6A3EPORCOL11A1ENO2PPAPDC1AFN1POSTNADAMTS12NOX4GLT25D1ADAMTS7MFAP2RCN3TNFAIP6C5orf13VEGFACOL3A1TBXA2RPCDH12CDR2PDGFBITGA5FOXS1PPEF1IGFBP7

Paper: PMC6498655
